Paper: PMC12137895 (part 2 of 2)
Gene lists read by software from the paper's tables and supplementary files (Rummagene). Names were converted to human gene symbols, whatever the organism studied; row order is not kept.

Column: jjaf076_suppl_supplementary_table_s5.xlsx-Cycling_R_Pre-tx_vs_Post-tx-gene
Genes (2499): AAMP, AATF, ABCB8, ABI1, ABI3, ABRACL, ACAA1, ACAA2, ACADVL, ACBD6, ACO2, ACOT13, ACP1, ACP5, ACSL4, ACTB, ACTG1, ACTMAP, ACTN1, ACTR10, ACTR1A, ACTR1B, ACTR2, ACTR3, ACTR6, ACYP1, ADA2, ADAM9, ADAMDEC1, ADGRE2, ADH5, ADI1, ADK, ADRM1, AFF4, AGR2, AGTRAP, AHCY, AHCYL1, AHR, AHSA1, AIF1, AIP, AK1, AKIRIN2, AKR1A1, AKR1B1, AKR7A2, ALDH2, ALDH3A2, ALDH3B1, ALDOA, ALG3, ALG5, ALKBH7, ALOX5AP, ALYREF, ANAPC11, ANAPC16, ANAPC7, ANKRD12, ANP32B, ANP32E, ANTXR2, ANXA1, ANXA11, ANXA2, ANXA5, ANXA6, AP1B1, AP1S1, AP1S2, AP2M1, APBB1IP, APEX1, APH1A, APLP2, APOBEC3G, APOC1, APOE, APOL6, APPBP2, APPL2, APRT, ARAF, ARCN1, ARF1, ARF3, ARF4, ARF6, ARFGAP3, ARHGAP18, ARHGDIA, ARHGDIB, ARHGEF11, ARID4B, ARIH2, ARL1, ARL16, ARL2, ARL6IP1, ARL6IP4, ARL6IP5, ARL6IP6, ARLN, ARMC8, ARMCX3, ARPC1B, ARPC2, ARPC3, ARPC4, ARPC5, ARPP19, ARRB2, ARRDC2, ARSB, ARSD, ASAH1, ASF1B, ASGR1, ASH1L, ASH2L, ASPSCR1, ATF2, ATF4, ATF5, ATG13, ATG3, ATG5, ATL3, ATOX1, ATP13A1, ATP1B3, ATP5F1A, ATP5F1B, ATP5F1C, ATP5F1E, ATP5IF1, ATP5MC1, ATP5MC2, ATP5MC3, ATP5ME, ATP5MF, ATP5MG, ATP5MJ, ATP5MK, ATP5PB, ATP5PD, ATP5PF, ATP5PO, ATP6AP1, ATP6AP2, ATP6V0B, ATP6V0D1, ATP6V0D2, ATP6V0E1, ATP6V1B2, ATP6V1E1, ATP6V1F, ATP6V1G1, ATPAF2, ATRAID, ATXN1, ATXN3, AURKA, AURKAIP1, AURKB, AXL, B2M, B3GAT3, BABAM1, BAG1, BAG6, BANF1, BAX, BBLN, BCAP31, BCAS2, BCL11A, BCL2A1, BCL2L2, BCL3, BET1, BEX4, BID, BIN1, BIRC2, BIRC5, BIRC7, BLOC1S1, BLOC1S2, BLOC1S6, BLTP1, BLTP3B, BLVRA, BLVRB, BNIP3L, BOLA3, BPHL, BRCA1, BRCA2, BRCC3, BRI3, BRK1, BRMS1, BROX, BSG, BST2, BTF3, BUB3, BUD31, BZW1, C11orf24, C11orf58, C12orf57, C14orf93, C19orf53, C1QA, C1QB, C1QC, C1orf162, C1orf54, C2, C2orf69, C3AR1, C4orf33, C6orf62, C9orf78, CA1, CA2, CACYBP, CALM1, CALM2, CALM3, CALR, CALU, CAMK1, CAMK1D, CAMTA1, CANX, CAP1, CAPG, CAPNS1, CAPRIN1, CAPZA2, CAPZB, CARD16, CARD6, CARD9, CARHSP1, CARM1, CASP1, CASP2, CASP3, CASP4, CAST, CATSPER1, CBFB, CBR1, CBX1, CBX3, CBX5, CBX6, CCAR1, CCDC117, CCDC124, CCDC167, CCDC174, CCDC22, CCDC34, CCDC47, CCDC50, CCDC82, CCDC85B, CCDC88A, CCL13, CCL18, CCL2, CCL24, CCNA2, CCNB1, CCNB2, CCND2, CCNE2, CCNH, CCNI, CCNL1, CCNT1, CCT2, CCT3, CCT4, CCT5, CCT6A, CCT7, CCT8, CD14, CD163, CD164, CD1C, CD209, CD302, CD36, CD38, CD4, CD40, CD44, CD48, CD52, CD53, CD55, CD63, CD68, CD74, CD81, CD82, CD9, CDC123, CDC20, CDC23, CDC37, CDC40, CDC42, CDC5L, CDCA2, CDCA3, CDK1, CDK2AP2, CDK5RAP1, CDKL5, CDKN2C, CDKN2D, CDKN3, CDT1, CEACAM5, CEBPZOS, CENPA, CENPF, CENPK, CENPM, CENPN, CENPO, CENPS-CORT, CENPU, CENPW, CENPX, CEP128, CEP15, CEP19, CEP20, CEP55, CEP76, CEP89, CERS5, CFAP119, CFD, CFDP1, CFL1, CFLAR, CFP, CHCHD1, CHCHD10, CHCHD2, CHCHD5, CHD1, CHD1L, CHD4, CHMP1A, CHMP2A, CHMP2B, CHMP3, CHMP4A, CHMP5, CHMP6, CHURC1, CIAO1, CIAO2A, CIAO2B, CIAPIN1, CIB1, CIC, CIITA, CINP, CIRBP, CISD1, CKAP2, CKAP5, CKLF, CKS1B, CKS2, CLDND1, CLEC10A, CLEC2B, CLIC1, CLIC4, CLK3, CLNS1A, CLOCK, CLPP, CLSPN, CLTA, CLTB, CLTC, CMC1, CMC2, CMC4, CMPK1, CMTM6, CNBP, CNDP2, CNIH4, CNOT1, CNOT2, CNPY2, CNPY3, CNTRL, COA3, COA4, COA5, COA6, COA8, COG4, COLGALT1, COMMD1, COMMD2, COMMD3, COMMD4, COMMD6, COMMD7, COMMD8, COPE, COPRS, COPS3, COPS4, COPS5, COPS6, COPS8, COPS9, COPZ1, COQ2, CORO1A, CORO1B, COTL1, COX14, COX15, COX17, COX4I1, COX5A, COX5B, COX6A1, COX6B1, COX6C, COX7A2, COX7A2L, COX7B, COX7C, COX8A, COXFA4, COXFA4L3, CPM, CPNE3, CPOX, CPPED1, CPVL, CREBL2, CREG1, CRELD2, CREM, CRIP1, CRNKL1, CRTAP, CS, CSDE1, CSF1R, CSF2RA, CSK, CSNK1A1, CSNK2A1, CSNK2B, CST3, CST7, CSTA, CSTB, CSTF2, CSTF3, CTNNB1, CTSA, CTSB, CTSC, CTSD, CTSH, CTSL, CTSS, CTSZ, CUTA, CWC15, CWC27, CXCL10, CYB5A, CYBA, CYBB, CYC1, CYCS, CYFIP1, CYLD, CYREN, CYRIB, CYSTM1, CYTH4, CYTIP, CZIB, DAAM1, DAB2, DAD1, DAP, DAPK1, DAZAP2, DBF4, DBI, DBNL, DBR1, DCAF15, DCAF7, DCK, DCTD, DCTN2, DCTN3, DCTN4, DCUN1D5, DCXR, DDA1, DDOST, DDT, DDX21, DDX24, DDX27, DDX39A, DDX3X, DDX49, DDX5, DDX50, DDX56, DECR1, DEDD2, DEK, DENR, DERL1, DESI1, DGCR6L, DGUOK, DHRS3, DHRS7, DHTKD1, DHX15, DHX9, DIS3L2, DKC1, DLD, DLG4, DLGAP5, DNAJA1, DNAJA2, DNAJB6, DNAJC15, DNAJC5, DNAJC5B, DNAJC7, DNAJC8, DNAJC9, DNASE1L3, DNASE2, DNMT1, DNTTIP1, DOCK1, DOCK8, DOK2, DOK5, DPH3, DPP7, DPY30, DPYD, DPYSL2, DRAM2, DRAP1, DSTN, DTX2, DTYMK, DUSP23, DUSP28, DUT, DYNC1I2, DYNC1LI2, DYNLL1, DYNLRB1, DYNLT1, DYNLT3, EAF2, EAPP, ECH1, ECHS1, ECT2, EDF1, EEF1A1, EEF1B2, EEF1D, EEF1E1, EEF2, EFHD2, EHMT2, EID1, EIF1, EIF1AX, EIF1AY, EIF1B, EIF2B1, EIF2B2, EIF2S1, EIF2S2, EIF3D, EIF3E, EIF3F, EIF3G, EIF3H, EIF3K, EIF3L, EIF3M, EIF4A1, EIF4A2, EIF4B, EIF4E, EIF4EBP1, EIF4G1, EIF4G2, EIF5, EIF5A, EIF5B, EIF6, ELF1, ELMOD2, ELOA, ELOB, ELOC, ELOF1, EMC10, EMC3, EMC4, EMC6, EMC9, EMILIN2, EMP3, ENO1, ENOSF1, ENSA, ENY2, EP400, EPB41L2, EPHB2, EPRS1, EPS8, EPSTI1, ERC1, ERH, ERI1, ERP29, ESAM, ESCO2, ESD, ESF1, ETF1, ETFB, ETFRF1, ETHE1, ETV5, EVI2B, EVL, EWSR1, EXO1, EXOC1, EXOC3, EXOSC3, EXOSC7, EXOSC8, EXT2, EZR, F13A1, FABP1, FABP5, FAF2, FAHD2A, FAM110A, FAM111A, FAM117B, FAM133B, FAM167B, FAM217B, FARS2, FASTK, FAU, FBXL5, FBXW2, FBXW5, FCER1A, FCER1G, FCGR1A, FCGR2A, FCGR2B, FCGR3A, FCGRT, FCHSD2, FDCSP, FDPS, FEN1, FERMT3, FES, FEZ2, FGD3, FGD4, FGL2, FH, FIBP, FIP1L1, FKBP15, FKBP1A, FKBP2, FKBP3, FKBP8, FLII, FLOT1, FMN1, FN3KRP, FNBP1, FNIP1, FNTA, FOCAD, FOLR2, FOS, FOSB, FOXJ3, FOXM1, FOXN3, FPR2, FPR3, FRG1, FSAF1, FTH1, FTL, FUCA1, FUNDC2, FUOM, FUS, FXR1, FXYD3, FXYD5, FYB1, FYRD1, FZD3, G3BP1, GABARAPL2, GABPA, GADD45B, GADD45GIP1, GANAB, GANC, GAPDH, GART, GASK1B, GATM, GBP1, GBP4, GCA, GDI2, GEMIN2, GEN1, GET3, GGCT, GHITM, GIMAP1, GIMAP2, GIMAP4, GIMAP7, GIPC1, GIT2, GJA4, GK, GLB1, GLIPR1, GLO1, GLRX, GLRX3, GLUL, GM2A, GMFG, GNA13, GNAI2, GNAI3, GNAS, GNB1, GNB4, GNG5, GNL2, GNPAT, GNPDA1, GOLGA8A, GOLIM4, GOT2, GPATCH11, GPATCH8, GPN1, GPN3, GPNMB, GPR108, GPR155, GPR160, GPR183, GPR34, GPR82, GPSM3, GPX4, GRB2, GRHPR, GRIPAP1, GRK2, GRK5, GRK6, GRN, GRWD1, GSDMD, GSKIP, GSN, GSTK1, GSTO1, GSTP1, GSTZ1, GTF2A1, GTF2A2, GTF2B, GTF2F1, GTF2F2, GTF2H5, GTF2I, GTF3A, GTF3C6, GTPBP4, GTSE1, GUK1, GUSB, GYPC, GZF1, H1-0, H1-2, H1-3, H1-4, H1-5, H2AC20, H2AJ, H2AX, H2AZ1, H2AZ2, H2BC5, H2BC9, H3-3A, H3-3B, H4C3, H4C5, HACD4, HADHA, HADHB, HAGH, HARS1, HAUS1, HAVCR2, HAX1, HBB, HCK, HCLS1, HCST, HDAC1, HDAC2, HDGF, HDLBP, HEATR1, HELB, HELZ, HENMT1, HERPUD1, HEXA, HEXB, HIC1, HIGD2A, HIKESHI, HINT1, HINT3, HIPK2, HIPK3, HIRIP3, HJURP, HLA-A, HLA-B, HLA-C, HLA-DMA, HLA-DMB, HLA-DOA, HLA-DPA1, HLA-DPB1, HLA-DQA1, HLA-DQA2, HLA-DQB1, HLA-DQB2, HLA-DRA, HLA-DRB1, HLA-DRB5, HLA-E, HLA-F, HMGA1, HMGB1, HMGB2, HMGB3, HMGN1, HMGN2, HMGN3, HMMR, HMOX2, HNMT, HNRNPA0, HNRNPA1, HNRNPA2B1, HNRNPA3, HNRNPC, HNRNPD, HNRNPDL, HNRNPF, HNRNPH1, HNRNPH3, HNRNPK, HNRNPL, HNRNPM, HNRNPR, HNRNPU, HNRNPUL1, HP1BP3, HPRT1, HPS1, HPS3, HPS5, HSBP1, HSD17B10, HSD17B11, HSD17B4, HSDL2, HSF2BP, HSP90AB1, HSP90B1, HSPA1A, HSPA4, HSPA5, HSPA8, HSPA9, HSPB1, HSPBAP1, HSPD1, HSPE1, HSPH1, HTT, IAH1, ICAM1, ID2, IDH1, IDH2, IDH3G, IDI1, IER2, IER3IP1, IFI16, IFI27L2, IFI35, IFIH1, IFITM2, IFITM3, IFNAR1, IFT20, IFT25, IFT27, IGBP1, IGF1, IGF2R, IGSF21, IGSF6, IK, IL16, IL22RA2, IL2RA, IL2RG, ILF2, IMMT, IMP3, IPO11, IQGAP1, IRF1, IRF2BP2, IRF8, ISCA2, ISCU, ISG15, ISG20L2, ISOC2, ITCH, ITGAE, ITGAX, ITGB1, ITGB1BP1, ITGB2, ITM2B, ITM2C, ITPR2, ITPRIPL2, IVD, JADE1, JAK1, JAML, JCHAIN, JPT1, JTB, JUND, JUP, KANSL2, KAT6A, KATNA1, KBTBD11, KCNAB2, KCTD12, KCTD5, KDELR1, KDELR2, KGD4, KHDC4, KHDRBS1, KIAA0930, KIF14, KIF22, KIF23, KIF5B, KIFBP, KIN, KLF11, KLHDC3, KLHL18, KLHL2, KMT2C, KNSTRN, KPNA2, KPNB1, KRT10, KRT19, KRT20, KRTCAP2, KTN1, KYNU, LACC1, LAGE3, LAMB2, LAMP1, LAMP2, LAMTOR1, LAMTOR2, LAMTOR4, LAMTOR5, LAP3, LAPTM4A, LAPTM5, LARP1, LARP1B, LASP1, LAT2, LCMT1, LCP1, LDHA, LDHB, LEMD2, LEO1, LGALS1, LGALS2, LGALS3, LGALS4, LGALS9, LGMN, LILRA5, LILRB2, LILRB4, LILRB5, LIMS1, LIPA, LITAF, LIX1L, LMAN1, LMBRD2, LMNA, LMNB1, LMO4, LPCAT2, LPGAT1, LPXN, LRIF1, LRP1, LRP10, LRPAP1, LRRC59, LRRFIP1, LSM1, LSM10, LSM2, LSM3, LSM4, LSM5, LSM6, LSM7, LSM8, LSP1, LST1, LTAP1, LY96, LYAR, LYPLA1, LYRM2, LYSMD3, LYZ, M6PR, MACO1, MACROH2A1, MAD2L1, MAF, MAFB, MAGOH, MAGOHB, MAIP1, MAML1, MANF, MAP1LC3B, MAP2K1, MAP3K13, MAP3K3, MAP7D1, MAPK1, MAPK14, MAPK3, MAPKAPK2, MAPKAPK3, MAPRE1, MARCHF2, MARCHF6, MARCKS, MAT2A, MAT2B, MAX, MAZ, MBD2, MBD3, MBD4, MBNL1, MBP, MCEE, MCL1, MCM5, MCM7, MCRIP1, MCTS1, MDH1, MDH2, MDM2, ME1, MEA1, MEAF6, MED1, MED10, MED14, MED19, MED21, MED4, MED8, MEF2C, MELK, MESD, METAP2, METTL6, MFF, MFSD1, MFSD12, MGAT1, MGAT2, MGME1, MGST2, MGST3, MIA2, MICB, MICOS10, MICOS13, MICU1, MICU2, MIER1, MIS18A, MIS18BP1, MKI67, MKNK1, MLEC, MLF2, MLH1, MLLT6, MMAB, MMADHC, MMD, MMP12, MNAT1, MND1, MNDA, MOB1A, MOB2, MOCS2, MORF4L1, MOSPD1, MPC1, MPC2, MPEG1, MPHOSPH10, MPP1, MPP7, MPST, MPV17, MRC1, MRFAP1, MRPL12, MRPL13, MRPL14, MRPL16, MRPL17, MRPL18, MRPL19, MRPL2, MRPL20, MRPL22, MRPL23, MRPL27, MRPL3, MRPL33, MRPL34, MRPL36, MRPL39, MRPL40, MRPL41, MRPL42, MRPL43, MRPL47, MRPL49, MRPL51, MRPL52, MRPL54, MRPL55, MRPL57, MRPL9, MRPS15, MRPS16, MRPS18C, MRPS21, MRPS22, MRPS23, MRPS25, MRPS31, MRPS33, MRPS34, MRPS35, MRPS7, MS4A4A, MS4A6A, MS4A7, MSN, MSRA, MT-ATP6, MT-ATP8, MT-CO1, MT-CO2, MT-CO3, MT-CYB, MT-ND1, MT-ND2, MT-ND3, MT-ND4, MT-ND4L, MT-ND5, MT-ND6, MT1X, MT2A, MTCH2, MTMR12, MTMR6, MTMR9, MTPN, MTREX, MTUS1, MVB12A, MVP, MX1, MXD3, MYDGF, MYL12A, MYL12B, MYL6, MYL6B, MYLK, MZT1, MZT2B, N4BP2L2, NAA10, NAA20, NAA38, NAA50, NACA, NAGA, NAGK, NAIP, NAMPT, NANS, NAP1L1, NAPRT, NARS1, NASP, NBDY, NCAPD2, NCAPG, NCAPH2, NCBP2, NCF1, NCF2, NCF4, NCKAP1L, NCOA4, NCOA7, NCOR1, NDC80, NDUFA1, NDUFA10, NDUFA11, NDUFA12, NDUFA13, NDUFA2, NDUFA3, NDUFA5, NDUFA6, NDUFA8, NDUFAB1, NDUFAF2, NDUFAF3, NDUFAF8, NDUFB1, NDUFB10, NDUFB11, NDUFB2, NDUFB3, NDUFB4, NDUFB5, NDUFB6, NDUFB7, NDUFB8, NDUFB9, NDUFC1, NDUFC2, NDUFS2, NDUFS3, NDUFS4, NDUFS5, NDUFS6, NDUFS7, NDUFS8, NDUFV1, NDUFV2, NECAP2, NEDD8, NEMP1, NFAM1, NFATC3, NFE2L2, NFIC, NFKBIA, NHLRC2, NINJ1, NIT1, NIT2, NKAP, NME1, NMI, NMRAL1, NMT1, NOC4L, NOL12, NOL7, NOLC1, NONO, NOP10, NOP53, NOPCHAP1, NOSIP, NPC2, NPL, NPM1, NPRL2, NR2C2AP, NR4A1, NRBF2, NRBP1, NRDC, NRGN, NRP1, NSA2, NSD1, NSD2, NSF, NSFL1C, NSMCE1, NSUN5, NTAN1, NTMT1, NUB1, NUBP1, NUBP2, NUCB1, NUCB2, NUCKS1, NUCLEOLIN, NUDC, NUDT1, NUDT14, NUDT16, NUP214, NUP62, NUP93, NUPR1, NUSAP1, OAS1, OAT, OAZ1, OCIAD1, ODC1, OGFR, ORMDL1, OSBPL11, OSER1, OST4, OSTC, OSTF1, OTOA, OTULINL, P2RY13, P4HB, PA2G4, PABPC1, PABPC4, PAF1, PAFAH1B1, PAFAH2, PAIP2, PAK1IP1, PAK2, PAPOLA, PARK7, PARL, PARP1, PARP14, PARP2, PAX8, PBDC1, PBRM1, PCBD1, PCBP1, PCBP2, PCGF5, PCLAF, PCMT1, PCNA, PCNP, PCYOX1, PDAP1, PDCD5, PDCD6, PDCD6IP, PDCL, PDIA3, PDIA6, PDK4, PDS5A, PEBP1, PECAM1, PEF1, PELI1, PEPD, PEX13, PFDN2, PFDN5, PFN1, PGAM1, PGD, PGK1, PGLS, PGM2, PHACTR1, PHB1, PHB2, PHC2, PHF11, PHF19, PHF20, PHF3, PHF5A, PHF6, PHLDA2, PHPT1, PIAS2, PIGP, PIGR, PIGZ, PIH1D1, PIK3AP1, PIK3CA, PIK3CG, PIK3R1, PIN1, PIN4, PIP5K1B, PITHD1, PJA2, PKIB, PKM, PLA2G7, PLAAT3, PLAAT4, PLAU, PLCL1, PLD3, PLD4, PLEK, PLEKHA1, PLEKHB2, PLEKHO1, PLGRKT, PLIN2, PLIN3, PLK1, PLRG1, PLTP, PLXNB2, PMF1, PMP22, PMS2, PNOC, PNP, PNRC1, PNRC2, POC1A, POLD4, POLE3, POLE4, POLR1D, POLR1E, POLR2C, POLR2E, POLR2F, POLR2G, POLR2H, POLR2I, POLR2J, POLR2K, POLR2L, POLR3K, POMGNT2, POMK, POMP, POMT2, POP4, POP5, PPA1, PPCS, PPDPF, PPIA, PPIB, PPIF, PPIG, PPIH, PPIL2, PPIL4, PPM1G, PPP1CA, PPP1CB, PPP1CC, PPP1R12A, PPP1R18, PPP1R7, PPP1R9B, PPP2R3C, PPP4C, PPP4R3B, PPT1, PRCC, PRDM1, PRDX1, PRDX2, PRDX3, PRDX4, PRDX5, PRDX6, PRELID1, PRELID3B, PREPL, PREX1, PRIM2, PRKAR1A, PRKDC, PRKRIP1, PRMT1, PRMT2, PRMT3, PRMT7, PRNP, PRP4K, PRPF31, PRPF40A, PRPS2, PRPSAP1, PRR13, PRR14L, PRRC1, PRRC2A, PRRC2C, PRSS36, PSAP, PSD3, PSEN1, PSENEN, PSMA1, PSMA2, PSMA3, PSMA4, PSMA5, PSMA7, PSMB1, PSMB2, PSMB3, PSMB6, PSMB7, PSMB8, PSMB9, PSMC1, PSMC2, PSMC3, PSMC3IP, PSMC4, PSMC5, PSMC6, PSMD1, PSMD11, PSMD13, PSMD14, PSMD4, PSMD6, PSMD7, PSMD8, PSME1, PSME2, PSMG1, PSMG2, PSTK, PSTPIP1, PTBP1, PTBP3, PTCD3, PTGES3, PTMA, PTMS, PTP4A2, PTPA, PTPN1, PTPN6, PTPRC, PTRHD1, PTTG1, PTTG1IP, PURB, PVALB, PYCARD, PYGL, QRICH2, RAB10, RAB11A, RAB13, RAB14, RAB18, RAB1B, RAB2A, RAB31, RAB32, RAB34, RAB5C, RAB7A, RAB8A, RAB9A, RABAC1, RAC1, RAC2, RACGAP1, RACK1, RAD21, RAD23A, RALB, RALBP1, RALY, RAMAC, RAN, RANBP1, RANBP9, RAP1A, RAP1B, RAP1GDS1, RAPGEF1, RARS1, RASGRF1, RASSF1, RASSF4, RB1, RBBP7, RBCK1, RBFA, RBIS, RBM12, RBM23, RBM3, RBM39, RBM47, RBM4B, RBM8A, RBMX, RBMXL1, RBP1, RBPJ, RBX1, RCC2, RDM1, RDX, RECQL, REEP3, REEP5, REL, REPIN1, RER1, REX1BD, RFC2, RFC3, RFC4, RFC5, RFLNB, RFXANK, RGL2, RGP1, RGS10, RGS18, RGS19, RHEB, RHOA, RHOG, RIDA, RILPL2, RIN2, RINT1, RLIM, RMC1, RNASE1, RNASEH2C, RNASET2, RNF114, RNF13, RNF130, RNF144B, RNF181, RNF213, RNF216, RNF5, RNF7, RNH1, ROCK1, ROMO1, RP9, RPA3, RPE, RPF1, RPL10, RPL10A, RPL11, RPL12, RPL13, RPL13A, RPL14, RPL15, RPL17, RPL18, RPL18A, RPL19, RPL21, RPL22, RPL22L1, RPL23, RPL23A, RPL24, RPL26, RPL26L1, RPL27, RPL27A, RPL28, RPL29, RPL3, RPL30, RPL31, RPL32, RPL34, RPL35, RPL35A, RPL36, RPL36A, RPL36AL, RPL37, RPL37A, RPL38, RPL39, RPL4, RPL41, RPL5, RPL6, RPL7, RPL7A, RPL8, RPL9, RPLP0, RPLP1, RPLP2, RPN1, RPN2, RPP38, RPS10, RPS11, RPS12, RPS13, RPS14, RPS15, RPS15A, RPS16, RPS17, RPS19, RPS19BP1, RPS2, RPS20, RPS21, RPS23, RPS24, RPS25, RPS26, RPS27, RPS27A, RPS27L, RPS28, RPS29, RPS3, RPS3A, RPS4X, RPS4Y1, RPS5, RPS6, RPS6KA3, RPS7, RPS8, RPS9, RPSA, RRAS, RRM1, RRM2, RRP1B, RRP36, RRP7A, RSF1, RSL1D1, RSL24D1, RSRC2, RSRP1, RTCB, RTF2, RTN4, RTP4, RTRAF, RUVBL2, RWDD1, RXRA, S100A10, S100A11, S100A13, S100A4, S100A6, S100A9, S100B, SACM1L, SAMD1, SAMD9, SAMHD1, SAMM50, SAMSN1, SAP18, SAP30BP, SAPCD2, SAR1B, SARAF, SAT1, SAT2, SAYSD1, SBF1, SBNO1, SCAF11, SCAPER, SCARB2, SCFD1, SCIMP, SCIN, SCLT1, SCP2, SCRN3, SDC3, SDCBP, SDCCAG8, SDE2, SDF2L1, SDHA, SDHB, SDHC, SDHD, SEC11A, SEC14L1, SEC31A, SEC61B, SEC61G, SEC62, SEC63, SECISBP2, SEL1L, SELENBP1, SELENOF, SELENOH, SELENOK, SELENOP, SELENOW, SEM1, SENP1, SENP6, SERBP1, SERF2, SERINC3, SERPINA1, SERPINB1, SERPINB6, SERPINB9, SERPINF1, SET, SETD2, SF1, SF3B1, SF3B2, SF3B3, SF3B4, SF3B5, SF3B6, SFPQ, SFR1, SFSWAP, SFT2D1, SFT2D2, SFXN2, SGK1, SGO1, SGO2, SH3BGRL, SH3BGRL3, SH3GLB1, SH3RF1, SHCBP1, SHLD1, SHROOM2, SIGLEC12, SIRT2, SIVA1, SKA1, SKA2, SKAP2, SKIL, SKP1, SLA, SLC12A9, SLC16A3, SLC1A3, SLC25A11, SLC25A16, SLC25A24, SLC25A26, SLC25A3, SLC25A5, SLC25A6, SLC2A13, SLC35A2, SLC38A2, SLC38A6, SLC39A1, SLC39A10, SLC39A8, SLC3A2, SLC40A1, SLC41A2, SLC43A3, SLC4A2, SLC67A1, SLC7A7, SLIRP, SLMAP, SLTM, SLU7, SLX9, SMAP2, SMARCA5, SMARCD1, SMC1A, SMC2, SMC4, SMC6, SMCHD1, SMCO4, SMCR8, SMDT1, SMIM10L1, SMIM12, SMIM15, SMIM19, SMIM20, SMIM26, SMNDC1, SMS, SNAP23, SNAP47, SNAPC2, SNAPC5, SNCA, SNF8, SNRNP25, SNRNP27, SNRNP40, SNRNP48, SNRNP70, SNRPB, SNRPB2, SNRPC, SNRPD1, SNRPD2, SNRPD3, SNRPE, SNRPF, SNRPG, SNRPN, SNU13, SNW1, SNX1, SNX10, SNX13, SNX17, SNX2, SNX24, SNX29, SNX3, SNX5, SNX6, SOD1, SOD2, SON, SP100, SPAG5, SPAG7, SPAG9, SPATA12, SPATS2L, SPC25, SPCS1, SPCS2, SPCS3, SPDL1, SPG11, SPI1, SPICE1, SPINK4, SPRED1, SPRYD4, SPRYD7, SPTSSA, SQSTM1, SREK1IP1, SRGN, SRI, SRP14, SRP19, SRP72, SRP9, SRRM1, SRSF10, SRSF11, SRSF2, SRSF3, SRSF4, SRSF5, SRSF6, SRSF7, SRSF8, SRSF9, SS18L2, SSB, SSBP1, SSH3, SSNA1, SSR1, SSR2, SSR3, SSR4, SSRP1, ST13, STAB1, STAC3, STAT1, STAT2, STIP1, STK17B, STK4, STMN1, STMP1, STOM, STOML2, STRAP, STX10, STX16, STX18, STX3, STX7, STXBP3, SUB1, SUCLG1, SUCLG2, SUGT1, SUMF2, SUMO1, SUMO2, SUMO3, SUPT16H, SUPT4H1, SUPT7L, SUZ12, SWAP70, SYAP1, SYNC, SYNCRIP, SYPL1, SYS1, SZRD1, TACC1, TACC3, TAF15, TAF9, TAGAP, TAGLN2, TALDO1, TAOK3, TAP1, TAPBP, TAX1BP1, TBC1D1, TBC1D9B, TBCA, TBCB, TBK1, TBL3, TBXAS1, TCEA1, TCEAL1, TCEAL4, TCEAL9, TCF19, TCF25, TCN2, TCP1, TEX30, TFEC, TFF3, TFG, TGFBR2, TGOLN2, THOC5, THOC7, TIAL1, TIGAR, TIMM10, TIMM13, TIMM8A, TIMM8B, TIMM9, TIMMDC1, TIMP1, TIMP2, TIPARP, TIPRL, TJP2, TK1, TKT, TLE5, TLN1, TLR1, TLR4, TM9SF2, TMA7, TMBIM4, TMBIM6, TMCO1, TMED2, TMED9, TMEM101, TMEM126A, TMEM126B, TMEM128, TMEM138, TMEM14B, TMEM14C, TMEM167A, TMEM167B, TMEM175, TMEM176A, TMEM176B, TMEM183A, TMEM205, TMEM208, TMEM219, TMEM230, TMEM256, TMEM258, TMEM259, TMEM26, TMEM50A, TMEM50B, TMEM59, TMEM60, TMEM70, TMEM9B, TMIGD3, TMOD3, TMPO, TMSB10, TMSB4X, TMSB4Y, TMX1, TMX3, TMX4, TNFAIP8, TNFRSF14, TNFRSF1B, TNFSF10, TNFSF13B, TOMM20, TOMM5, TOMM7, TOP1, TOP2A, TOPBP1, TP53I11, TPD52, TPGS2, TPI1, TPM1, TPM3, TPM4, TPMT, TPP1, TPR, TPRKB, TPT1, TPX2, TRA2B, TRAM1, TRAPPC3, TREM1, TRIM14, TRIM26, TRIM28, TRIO, TRIP12, TRIP4, TRIR, TRMT1, TRMT10C, TRMT112, TRMT2A, TRMT5, TROAP, TRPS1, TSC22D3, TSEN15, TSPAN14, TSPAN15, TSPAN4, TSPO, TSSC4, TTYH3, TUBA1A, TUBA1B, TUBA1C, TUBB, TUBB4B, TUBB6, TUBG1, TUFM, TVP23B, TWF2, TXN, TXN2, TXNDC12, TXNDC17, TXNIP, TXNL1, TXNL4A, TYMS, TYROBP, UBA2, UBA52, UBALD1, UBALD2, UBASH3B, UBB, UBC, UBE2A, UBE2B, UBE2C, UBE2D1, UBE2D2, UBE2D3, UBE2D4, UBE2E1, UBE2G2, UBE2I, UBE2L3, UBE2L6, UBE2N, UBE2Q1, UBE2R2, UBE2S, UBE2T, UBE3A, UBL5, UBQLN1, UBQLN2, UBR7, UBXN1, UBXN4, UCP2, UFC1, UFD1, UFM1, UGP2, UGT2B17, UMPS, UNC119, UNC50, UPF2, UPP1, UQCC2, UQCC5, UQCR10, UQCR11, UQCRB, UQCRC1, UQCRH, UQCRQ, URI1, UROD, USO1, USP1, USP14, USP25, USP32, USP48, USP54, USP8, UTP6, UXS1, UXT, VAMP3, VAMP5, VAMP8, VAPA, VAV1, VBP1, VCP, VDAC1, VDAC2, VDAC3, VIM, VKORC1, VMA21, VMA22, VMP1, VOPP1, VPS11, VPS25, VPS26A, VPS28, VPS29, VPS33A, VPS35, VPS37A, VPS51, VPS52, VRK1, VRK3, VSIG4, VSIR, VTI1B, VWA8, WAPL, WARS1, WAS, WASF2, WASHC3, WBP4, WDFY4, WDR1, WDR24, WDR5, WDR53, WDR6, WDR75, WDR76, WDR82, WDR83OS, WIPF1, WSB1, XAF1, XPO1, XRCC4, XRCC5, XRCC6, XRN2, YBX1, YEATS4, YIPF6, YJEFN3, YME1L1, YPEL3, YPEL5, YWHAB, YWHAE, YWHAH, YWHAQ, YWHAZ, YY1, ZBED11, ZC3H10, ZC3H13, ZC3H15, ZCCHC10, ZCCHC8, ZCCHC9, ZCRB1, ZDHHC11B, ZDHHC12, ZEB2, ZFAND1, ZFP14, ZFP36L1, ZFTRAF1, ZG16, ZMYND11, ZMYND8, ZNF106, ZNF217, ZNF22, ZNF226, ZNF28, ZNF322, ZNF428, ZNF446, ZNF469, ZNF622, ZNF644, ZNF654, ZNF668, ZNF706, ZNF730, ZNF780A, ZNF816-ZNF321P, ZNG1A, ZNHIT1, ZWILCH, ZWINT
